Paper: PMC4160207
Gene lists read by software from the paper's tables and supplementary files (Rummagene). Names were converted to human gene symbols, whatever the organism studied; row order is not kept.

Column: pone.0106773.s001.docx-0-Differentiation_and_Development_1; pone.0106773.s001.docx-5-Differentiation_and_Development_1; pone.0106773.s001.docx-10-Differentiation_and_Development_1
Caption: The overall expression profile for all array candidate genes can be found in **Data S1**  The TGF-β signalling targets array (Quigen, Manchester UK) assays 84 TGF-β regulated genes involved in functional processes, including; differentiation, proliferation, migration, apoptosis and cell cycle control. We made three comparisons using this methodology. Firstly we compared peritoneum from sites prone to developing endometriosis to control sites of peritoneam, in women without endometriosis. Secondly we compared peritoneum from women with endometriosis from sites adjacent and distal to endometriosis lesions. Finally we compared peritoneum from women with endometriosis at sites adjacent to endometriosis lesions to peritoneum from women without disease at sites prone to endometriosis. The overall expression profile for all functionally focused genes assayed is listed here. Genes are grouped according to functionality as listed by the manufacturer in the product specification literature. Due to several genes having a wide functionality, gene responses may be listed in more than one table.(DOCX)  Click here for additional data file
Genes (28): SHH, CEBPB, CTNNB1, DNAJA1, FN1, CREB1, PPARA, BDNF, BRD2, RHOA, IFRD1, EPHB2, TGFB2, PTK2, EMP1, AIPL1, HES1, NFKBIA, RUNX1, RARA, ENG, SNAI1, MMP2, KLF10, MAPK14, PTHLH, MYOD1, TGFBR2

Column: pone.0106773.s001.docx-1-Proliferation_and_Migration_1; pone.0106773.s001.docx-6-Proliferation_and_Migration_1; pone.0106773.s001.docx-11-Proliferation_and_Migration_1
Genes (35): HES1, ACTA2, TGFB2, FN1, SERPINE1, BDNF, TGFBR2, CTNNB1, IL10, SHH, PTGS2, MSX2, PLG, THBS1, ACVRL1, HMOX1, EMP1, ATF3, NFKBIA, MYC, AGT, ACVR1, PTK2B, CDKN1B, FURIN, PTK2, BCL2L1, AR, VEGFA, KLF10, CDC6, TXNIP, PDGFA, PTHLH, SOX4

Column: pone.0106773.s001.docx-2-Apoptosis_1; pone.0106773.s001.docx-7-Apoptosis_1; pone.0106773.s001.docx-12-Apoptosis_1
Genes (26): SOX4, GADD45B, TGFB2, CTNNB1, PLG, FURIN, CREB1, CDKN1B, CEBPB, KLF10, MSX2, ACVR1, MAP3K7, PTGS2, MAPK8, RAD21, RHOA, TXNIP, HERPUD1, RHOB, AIPL1, S100A8, TNFSF10, SHH, RYBP, AGT

Column: pone.0106773.s001.docx-3-Anti-Apoptosis_1; pone.0106773.s001.docx-8-Anti-Apoptosis_1; pone.0106773.s001.docx-13-Anti-Apoptosis_1
Genes (9): PTK2B, HMOX1, BCL2L1, CEBPB, BDNF, THBS1, NFKBIA, CRYAB, IL10

Column: pone.0106773.s001.docx-4-Cell_Cycle_1; pone.0106773.s001.docx-9-Cell_Cycle_1; pone.0106773.s001.docx-14-Cell_Cycle_1
Genes (8): TGFB2, CDKN1B, RAD21, ACVR1, CDC6, RHOB, GADD45B, PTGS2
